Gene lists read by software from the paper's tables and supplementary files (Rummagene). Names were converted to human gene symbols, whatever the organism studied; row order is not kept.

Genes (157): AADAC, ABCB11, ABCC2, ABCC9, ABCG2, ABHD6, ACADSB, ACOT13, ACSL5, ADH1B, ADH5, ADRB2, AHR, ALAD, ALDH1L1, ALDH3A1, ALDH3A2, ALDH6A1, AOX1, AQP9, AR, ASPSCR1, ATXN7L3B, B4GAT1, BHMT2, BLCAP, BOK, BPNT2, C4BPA, CAAP1, CAP2, CAT, CBR1, CDC14B, CES1, CILK1, CPB2, CRAT, CRLS1, CRYZ, CTNNB1, CUX2, CYP2E1, CYP3A4, CYP8B1, DMGDH, DNAJC25, ECM2, EHHADH, EPB41L4B, F5, FAM43A, FAM8A1, FAS, FBXL5, FBXO31, FGFRL1, FMO3, FMO5, FXN, GCLC, GLT8D1, GLUL, GPHN, GRHPR, HABP4, HADH, HDAC6, HIBADH, HIRIP3, HLF, HNF4A, HSD11B1, HSD17B4, HSDL2, IGSF8, INSIG2, IQGAP2, IRS1, IRS2, ITPR2, KANK1, KAT2B, KLF9, LPIN1, LRP1, LRRC8D, MAOA, MAOB, MAP3K8, MCEE, MERTK, MICU1, MOCS2, MTHFD1, MYO1B, MYRIP, NADK2, NCOA4, NFIA, NMT2, NOTUM, ONECUT2, PAH, PANX1, PEX5, PGM1, PHAF1, PHYHIPL, PLPP1, PLPPR1, PRAG1, PREB, RHOBTB1, ROCK2, SALL1, SEC14L2, SELENOP, SEPTIN4, SH3BP4, SHH, SHISA4, SIAH2, SLC13A3, SLC16A1, SLC16A11, SLC16A2, SLC23A2, SLC25A42, SLC2A2, SLC5A6, SLC6A12, SORD, SPCS1, SSTR1, SUOX, TBCA, TBL1X, TBX3, THNSL1, TIMM17A, TMBIM6, TMCC1, TMEM150C, TMT1A, TSC22D1, TTC38, TTC9, TTPA, UBXN10, UGT1A1, UGT1A4, WASHC3, ZBTB38, ZNF385B, ZNF503, ZNF775
Column: Table_2.xlsx-Sheet1-ACOX2
Caption: hub genes, namely, CTNNB1, CAT, CYP2E1, CYP3A4, AOX1, and ALD3A2 ( Figure 2B and **Supplementary Table S2**)  Click here for additional data file

Paper: PMC10319018
